Paper: PMC11068619
Gene lists read by software from the paper's tables and supplementary files (Rummagene). Names were converted to human gene symbols, whatever the organism studied; row order is not kept.

Column: mmc9.xlsx-Sheet1-Symbol
Genes (110): AARS1, ACACA, ACACB, ACADM, ACAT1, ACTA2, ACTB, ACTG2, ACVR1C, ADM2, AGT, AMPH, APC, APC2, APOB, AR, ASS1, BCAN, BLVRA, BMP2, BRCA2, C1QA, C2, C3, C4B, CACNA1G, CACNA1I, CALM1, CDH19, CHEK1, CHRM4, CR1, DAB2, DCHS1, EDNRA, EGF, EIF4G1, GDF5, GHRHR, GRB2, GRM1, GRP, H2BC1, HSP90AA1, HSP90B1, HTR6, INF2, ITGA4, ITGB3, KIT, KLK3, LMNA, LPAR1, LRRC31, MARK3, MC1R, MLN, MYC, MYH11, MYO1B, NCAN, NCOA1, NCOR2, NPBWR2, NPY, NR4A2, NTN1, OPRL1, PENK, PGR, PLCG1, PNOC, POMC, PRKCB, PSMA4, PSMA6, PSMB1, PTCH1, PTPN14, RAB1A, RASA1, RGS2, RHOC, RUNX1, RXRA, SCN4B, SDC1, SDC3, SGIP1, SH3GL2, SLIT2, SP1, SPP1, SRC, SSTR2, SSTR3, TAC1, TEAD1, TNC, TNF, TRIM33, TSHB, TUBA1A, UBC, UNC5C, UNC5D, USP2, VCP, VIM, VIP
